Source: Rummagene, which extracts columns of genes from supplementary tables. Genes are given as human symbols even where the study used another organism, and not in the table's order.

Genes (11): CCKAR SAT1 PCLO ASAH1 HTRA2 HSPG2 TYRP1 MT-CO1 VAMP3 GPX4 TSPO
Column: cimb-46-00368.nxml-Table_2-Acronym

Genes (10): HSPG2 TYRP1 ASAH1 VAMP3 SAT1 CCKAR GPX4 HTRA2 PCLO TSPO
Column: cimb-46-00368.nxml-Table_3-H_inermis

Genes (16): GSX1 STEAP3 GPX4 CYCS TSPO ATF4 SNAP25 HTRA2 ADCY1 CASP9 PCLO CTSB VAMP3 CHRM3 PLCL1 SAT1
Column: cimb-46-00368.nxml-Table_3-Human

Paper: PMC11202572
